Paper: PMC10324183
Gene lists read by software from the paper's tables and supplementary files (Rummagene). Names were converted to human gene symbols, whatever the organism studied; row order is not kept.

Column: 13046_2023_2742_MOESM1_ESM.xls-Table_S2-Gene
Caption: 0.05 and calculated the proportion of tumor-infiltrating immune cell subtypes in each sample (Table **S1**)  Supplementary Material 1
Genes (53): ACAP1, BATF2, BCAT1, C3AR1, CCL5, CD163, CD247, CD27, CD3E, CD7, CST7, CTSW, DUSP2, FOLR2, FUCA1, GAL3ST4, GPR34, GZMA, GZMB, HLA-DOB, HLA-F, HSH2D, IFNG, IL2RG, IRF1, KCNJ5, LGMN, LIMD2, LIPA, LTB, MFSD1, MS4A4A, MSR1, NCOR2, NFKB2, NKG7, PDCD1, PSMB9, PYHIN1, S1PR4, SH2D2A, SIRPG, SLC18B1, SLC37A2, SLCO2B1, TBC1D10C, TIGIT, TM6SF1, TRAF2, VSIG4, XCL1, XCL2, ZAP70
